Paper: PMC12818244 (part 1 of 5)
Gene lists read by software from the paper's tables and supplementary files (Rummagene). Names were converted to human gene symbols, whatever the organism studied; row order is not kept.

Column: mmc4.xlsx-Cluster_TE-P2G_associated_gene
Genes (2360): FOSL1 FGF10 LRRC8D PHKB PRKCZ ZNF518B CDX2 ZFP91 DSTN TAOK1 MALT1 GPAT4 AFDN TIMD4 IRX3 YOD1 RPS19 KBTBD11 CCDC158 ABHD6 NFAM1 MTCL1 FARP1 CAMK1 PDCD11 TAP1 ZBTB34 NDUFC2 ALS2 MYO9A SLC29A2 EI24 FNTB FER1L5 LATS2 CASTOR1 RNASEK PALM RHOT2 POP1 ZNF35 TBC1D8 MSH2 OPA3 MLLT3 PEAR1 SLC47A1 NOSTRIN NIP7 RANBP2 BMP1 NEK6 UBXN6 TMEM163 DOCK9 COLEC11 ATP1B1 PDXK PDPN STARD3 CD44 ABTB3 B3GNT3 TLE5 DCT PYGM ENTHD1 PNISR ALDH18A1 PTPRF WWC1 FBP2 NSD1 EOGT DSC3 ITGB7 ATP8B1 KAZALD1 PAQR5 SLC7A7 VAMP8 DMXL2 BRI3 ZNF536 RPN2 GALNTL5 TMEM92 ZNF395 PRICKLE4 DSC2 TASOR2 ADD3 PMM2 MLEC ANO9 MPDZ SLCO2B1 MIPEP PHLDB1 TLN2 PLIN2 ADM ANKS4B MYZAP WDR27 PLCXD3 MX1 CNR2 GDPD5 IL31RA TNNI1 DENND2A LAMA1 PIP4K2A PRKCA FZD3 BEX3 GPRC5B CDH2 DOT1L POU2AF3 CLTA ADAP1 LAMB1 DCLK2 TMEM63A CREB3L2 RPS7 ASPG RPL26 PDC STOX2 RARS1 PLA2G15 DYDC1 NCAM1 AKAP12 GAPDHS GRAMD1B C14orf39 IGF2R NSMAF BCLAF1 COMMD1 PLIN4 MAP1B MMP28 CEPT1 ZNF146 SLC45A4 ARF3 PODN PIAS1 ARFIP2 TTC7A SLC29A1 IFT38 RAB39A MSRB3 CBFA2T2 AGAP1 RNASE12 MST1R ARHGDIA TMEM160 ERBB2 IRS2 ADAMTSL1 TEAD2 NTRK2 SLC7A4 MAPK9 ZBTB16 CTC1 IVNS1ABP DSG2 H1-10 CDYL2 NANOG FAM174C PSAP CDA LIPH FAP CFTR NSUN4 CCR8 P3H1 FURIN EMILIN2 PAK6 PXK SLC8A3 GNA11 GCA SLC25A26 SLC5A5 LRP10 EIF3L TRIM63 SIGMAR1 CALCOCO2 PPP2R5C NDEL1 EZH2 TNS3 RRAGA ABHD17A BPIFB6 F8 COL23A1 GRIN2D LPCAT1 CCDC117 JCHAIN COXFA4L3 PLA2G10 DNMT3B MROH7 SULT2A1 NT5DC1 KIF24 RGS9BP EFHD1 RAB11FIP4 HIPK1 EXOC6B NPEPPS MYLK TRAF3 TOMM40 NKD1 RAB38 AGFG1 TMEM131L GABRR2 RALB GTF2B ICMT NOSIP GRIK2 CYP7B1 ZNF512 NME7 ABCD3 SEMA3B COLGALT1 ASGR1 TRIM29 GBA1 MARCKS POGLUT3 DEF6 PDLIM1 FGF19 GM2A SLC1A1 KIAA1217 CYP2S1 DLC1 SLCO5A1 SLC46A1 SPAG1 GPRC5C SELENBP1 THOC2 CCDC88C PGD NRG1 ABCC3 XIAP PHLDB2 RHBDF2 SLC26A4 ARHGEF25 BCAP29 AKNA SLC12A7 G3BP2 PFKFB3 GLA HSPA8 LHX5 BMP2 ZNRF3 BCL2L11 CALD1 ADAMTS13 FOXN1 FBXO16 THBS3 EDDM3B POR GCNT4 NKAIN1 NPAS2 KIRREL1 CACNA1H HAUS6 POGZ CALU PKP1 REEP5 SSBP4 TEC IFNGR1 MIDEAS RNF14 ELN STX17 CEP170 PRDX5 TPD52L1 RBMS1 DNAI3 FCRLB ZBTB7A RENBP PUM2 TNFAIP1 CPPED1 ERAS GAB1 PHLPP1 STK3 GDE1 NFE2L2 AKAP5 RPL27 PRDM15 HTR4 CCDC191 NFIB RASL10B SMAD6 KRT32 FAM110B GARIN3 PKP2 ARHGAP31 CLPSL2 PDZD4 MED21 SH3BP5 FZD6 SNX1 ABCB10 CLN5 SLC35G1 CHSY1 PIK3C2B TBL2 BCL11A ADAM19 CHD5 ATF6 SUCLA2 SDCBP2 RCOR3 PIK3R6 PEBP4 SLC31A2 RCAN3 ITGA5 ZSCAN26 ZNF239 CYCS PDK1 FEZ1 TMEM196 MANEAL SLC22A17 DNAJC28 MGAT5 CRHR1 CSRP2 PFKL MTX1 NLN RAC1 C19orf12 SACK1F NPTN GRB7 ATP11A ENDOD1 NPTXR BDNF SNX33 EHD4 SANBR SMCHD1 ITGB1 ELOVL2 PLEKHD1 MEIKIN SCN3B F2RL2 UGP2 SH3GLB2 NR1H3 L1CAM SGK1 NEU1 PIP4K2B RPL28 KMT2A LHPP MACROD1 SMIM11 OAF MEIOC EREG CDK6 NUCKS1 KIAA1549L SEMA3F ZNF219 HOOK2 FLVCR2 TMEM45B PPFIA3 BTBD3 OCLN POLR1A ODC1 ISYNA1 ATP6V0A4 JAML CCDC42 NID2 TMPRSS2 EEF2K LPCAT2 ATF1 RNF41 GRM8 DPP4 SOS2 SLC2A8 ACSL6 ASCL2 SEPTIN9 CSAD MOXD1 CRTC3 NDUFB4 KLF9 ITGAL GDA FDX1 HPSE2 DTNBP1 ZFP30 ANO6 CRK MAP1LC3B ADD1 IQGAP1 BAIAP2 MED12L CALM2 SRR RASA1 ELOVL6 PTGFRN HYCC1 DAPK1 CCDC181 C2CD2 CD52 DTNA RAB6A HNF1B INTS8 FAM219A AP3D1 WNT3A BAHCC1 COL11A1 ATP5F1D RASSF8 KIFC1 IKZF4 VEGFA EPHA7 PRDM4 SLC43A2 MFSD12 CLN6 CHST9 SEZ6 PTK2 ARL4A UPF3B NEDD8 FKBP2 CNN2 NAAA TMX4 RNF217 ENTPD6 CENPE IMPDH2 FOXI3 DOCK5 UQCR11 IFT80 KMT5C ATP23 FRMD4A TIRAP BATF2 HNF4A KRT18 P2RY1 PKIA SNX7 AIG1 IL6ST RFFL MAGIX RUNX1 ARL14EPL NGF TMEM94 NEBL MMP25 CCDC125 GPR107 DBI C11orf65 AZIN1 MAP4 PEAK1 ELAPOR2 SLC8B1 NIPAL3 SDF2L1 ARHGEF15 NIPAL4 CLDN7 RSF1 ESCO1 INAVA EFHD2 SMC4 RPS14 FREM2 COL4A4 NUDT15 ALDH1L2 CBLC SSR4 ESYT2 WWTR1 CDH1 RBPMS2 SLC35F6 ENSA LZTS1 E2F5 CCDC6 PGBD1 HDIP1 NMNAT3 ARRB1 NXN PYCARD CNTN1 UPK3A DCBLD2 PLCB3 VPS13C MAP3K13 ZBTB7B UBE4A FAM171B PRDM14 CPLANE1 BICDL2 TXNDC11 CYBA ZNF511 CARMIL2 EPB41L4B ARTN KCNAB2 SEPTIN6 TMA7 BIRC2 MYL3 PDGFC USH1C LDLRAD3 DOCK8 ATXN1 DPYSL2 PRCP SLCO4C1 CYBRD1 CALHM5 ASTN1 CELA1 ST6GALNAC3 GLRB PRELID2 DPEP2 GPRC5A EPDR1 LXN PCSK2 RARS2 GLIPR1 VASP KIAA0930 C1QL1 UVRAG SGPP1 WBP2 HMCN2 TIMP3 SMOC2 NAV1 STK32B NICOL1 PPP4R3A ANXA2 ESRP1 PABPC4 ZDHHC14 ITPR3 GPC1 ADAMTSL5 MEP1B RDX MEGF9 DCUN1D3 SNAP91 KRT8 SCUBE3 PIP4K2C SDC1 DYRK2 XTBD1 KCNMA1 KRT19 SORT1 RIMKLB MAPKAPK5 SLC11A2 POF1B ABCC5 SHROOM2 BCOR MYO5A ADCY10 NLRX1 RAPGEF2 B3GNT8 SLC7A2 CTSH RFX2 KDM5C CFAP141 ACTN1 GALNT10 CEP131 SSC4D DCPH1 HFE ZNF521 RND3 ZGPAT SGPP2 LRRC1 GSTA4 SLC39A14 PNRC2 TIAM1 AP2A1 PIGA EEF1B2 ATP2C2 GON7 ANGEL1 TM4SF5 SMAD9 CCL17 GNA15 TSPAN14 RGMA CNNM4 SERPINB1 PAPOLG CARD19 AMOT ATXN7L1 PITX2 PRR5 BEX1 NUSAP1 CCDC68 GALNT4 M6PR SYNPR PTPRJ KLK6 ACP5 ENGASE PFKFB2 DIAPH1 AKR1E2 SEC14L1 MKRN1 DNAJA2 FDXR RUFY3 POPDC3 PTGDR SLC30A4 CCNG2 ARHGAP24 MED6 SLC2A13 GPR157 LPL RPS27A SPNS1 WDR82 KLB POLR2E SH3BP1 RMC1 KIF13B INAFM2 RPS3 RNF43 WNT5A SYNE2 B4GALT4 CHIT1 CLYBL DNAJC22 PTK2B BLNK GRHL3 PRR19 DENND5B EMB KBTBD3 PPP2R3B RHPN2 FAM234A COX7A2L RNASE10 CPE SPINT2 SLC35E4 PLEKHA5 ATP6V1A PLCG2 KCTD15 PDIA4 FAM168A CPT1C COQ4 FUCA1 DAB2IP ASS1 FMN1 MPV17L TMEM59L APLP2 CDC42EP5 BLOC1S1 CSTB CYP11A1 FST ACVR1B TSTD1 FYB1 CARD10 ASXL2 AMT PKIG CLEC16A MAP2K6 MAPKAPK2 SPATS2L TULP1 PDXDC1 DNAJC25 DNER ATP5IF1 UGT8 LAMB4 FLNB F10 TRAPPC2L NDUFAB1 SCIN RAB8B CCDC15 COL4A1 GRK5 CTDSP1 EXOSC7 ATP5MC2 ANGPTL4 RFC2 BFSP1 INA FGR PRR35 ARL6IP5 NDUFAF8 AP3B1 MORC3 KREMEN2 AKT1S1 SAMD12 EPHA10 SGPL1 QTGAL WWC2 SLC16A9 CBX6 IRX4 SPATS2 NEURL1B TMEM79 ARL15 TMED3 SYNE3 ULK2 LAMP1 NPL PLEKHH1 P2RX1 COQ9 TEAD3 EPS8L2 URB2 ARL8B B4GALT3 EPB41L4A SIGIRR RALGAPA2 AHCYL2 ENPP3 PREX1 CGAS PARP1 CHCHD10 ODF1 SOD2 TMEM170B ARHGAP32 GLO1 SHANK1 EDAR KCNMB4 SLC49A3 MARCHF11 GPX6 BAALC LYRM9 PGCKA1 IDO2 HES3 GSX2 EXTL1 LARGE2 DENND2B SLC6A9 SH3RF1 ZSCAN10 CLDN8 NR1H4 RECK EFNB2 RAB25 ACOX1 KIF21A ALDH3B2 FOXRED2 FBN3 PHLDA1 LRRC59 SH3TC1 STAT3 SH3PXD2B SLC43A1 PLXDC2 MAST4 DOCK1 PLXDC1 ETF1 MRPL18 NDRG2 NIM1K NAALADL2 ATP2B1 TBXT C9orf85 KANTR SCRN2 CDC14A SMAD3 BEND3 DENND5A GOT2 CNR1 U2SURP TCAIM ATP6V0D1 ETV4 TMEM86A PAN2 BCAT2 MYCN BAHD1 SWAP70 PXDN SPACA1 NOL4 GCNT2 FCRL6 SLC6A6 DYTN SLC7A3 OSBPL9 N4BP1 TNN FOXA2 CELF5 SCNN1B OLFML2A RAB5IF TLR6 TMEM11 STAT5B RPS16 PTPRN FOXN3 VPS18 ART4 IKZF3 ADGRL2 GABRD HSD17B1 MB21D2 OTOG GJB3 UNC93A CDC42EP4 PMP22 PES1 PREX2 MSRA KIFC3 STYXL2 EIF2B5 COX6B2 LRRC72 OR6S1 SLC25A24 NES EGLN1 DNMBP RDH11 ZBTB33 FNDC3B F11R C7orf57 MTFR2 BRCA1 STARD10 LRPAP1 SGIP1 HABP2 KCNK1 ZIC3 TMEM59 TNIP3 GALC DGKZ LIMK2 TPH2 DENND2D IGSF8 ACSS2 TLL2 PGM2 TSLIG3A SLC17A5 OSBPL11 ITPRID2 PRMT1 GPR137C SCNN1G RTN4RL1 SLC13A5 PLEKHF2 TMEM205 TFEB RFC4 TBC1D22B RGL1 UNC13C CSNK1G2 DMAP1 KDM4A ABHD17B GRB10 INPP4A BCL2L1 PLEKHA7 STEAP3 BIRC3 OSMR RBM15 MMP14 EIF4G2 UQCR10 LSM6 TMEM268 MTRES1 MRPL52 SLC24A2 ARSB SLC27A6 GRK3 SLC28A3 FBLN2 GPR83 DEPTOR P2RY12 G6PD AGBL2 WNT11 DSG3 NUAK2 PCYT1A SLC25A3 ATP13A3 SYTL2 HDAC7 BICD2 BEST2 SPSB4 GGA2 CATSPER1 GREB1L ZBED8L NPC2 VWA3B CTSL FHIP2A SLC35E1 ARHGAP10 MYLK3 TOGARAM2 TBC1D30 SNRNP200 MLXIPL CAPN2 ABCG2 SIAH2 RBBP8NL NFYA NUP85 RNF181 RAPGEF4 MGLL ATP5F1C FOSL2 MAB21L3 WDR19 INPP5D CACNA2D1 ARHGEF37 ARHGAP21 RAP1GAP2 SPTLC3 SLC25A6 MINDY2 CABIN1 CTSZ VIPR2 SEMA4D LHFPL4 COX5A SCYGR6 CD2AP PRXL2B WFDC1 CAT TMEM150A PSMA4 HSPG2 FAM135B NADSYN1 SEMA3G PPEF2 BTRC ZNF827 RALGDS PSME2 PTGES3L IQCK ERBB3 MAP4K4 CTDSPL JUP SV2C KIFC2 MEIS3 KCNS3 ATP12A SMO CETN3 MCOLN1 UGCG GOLIM4 IL6 ARPC1A LAMC1 UCHL1 SLC16A5 AMPH RBM47 GADD45G NEXN PLSCR4 KCNH1 ASIC2 TEX52 COQ8A GATA3 RASGRP1 TDRD9 HAND1 NUP210L TIE1 TUFT1 IGSF11 RBM39 BOK MRAP2 RELN CCDC141 KLF17 CAMK2D PCDH1 ARPC5 RDH16 NMT1 VIT NFASC ASPNAT AGPAT4 EXPH5 POLDIP3 SUSD3 CELA2A B3GALNT1 S100A10 ADGRV1 YPEL4 TAX1BP3 SNX2 HPCAL1 GDPD2 SLC1A3 GRTP1 MYO1D TMC7 EPS15 FAM169A SOD1 GALNT11 RASGEF1C RGN SLC34A2 GPD2 ISX TRIP10 ARPC2 MCM7 SLC37A2 RBP2 HACL2 NR3C1 TTLL9 CDCA7 PIK3R1 TGM1 CLIC6 NUPR1 PLXNA4 TFCP2L1 MTUS2 SMPDL3A ELAC2 TK1 NRG2 VEGFB SNX18 DAB2 CAMK1D SLC39A2 CASQ2 SEMA4B CYSTM1 EPHB4 FGF11 ABHD4 SEL1L TENT4B NWD2 RIN3 MTHFD2 MFSD8 TRAF5 RTF1 TBX2 MLLT11 TRIM52 TCEAL9 KCNH8 ADAMTS1 CSNK1G3 OLFM2 PRKG1 RNF135 NID1 ACOT7 SH3GL1 PDIA3 GRIP2 UTRN ENPP4 EMX1 SOAT1 ABHD12B AP2M1 RHOQ LRIG1 RCC1 ESRRG NKIRAS1 KBTBD6 ITGAM CNOT6 MRPL57 RDH13 ARHGEF16 ITGA4 SVIL SIK2 RAB27B WWC3 TEKT3 NIPAL2 GRP MAP2K3 CEMIP2 PITPNM3 RIPOR2 IGF1R AASDHPPT ACAP2 CDIPT TSEN2 ANKH MCOLN2 TARS3 TAF15 BRSK1 SH3D19 VARS1 SEMA4A SLC44A2 MAF1 RPL23 EIF2AK4 JDP2 SATB2 TMEM51 HIP1 ATP5PO LGALS1 LHFPL3 RHOV SEPTIN11 GDF3 DAG1 NAALAD2 KANSL3 AMOTL1 WNK2 LPCAT3 CPEB2 ABCB9 ART3 TNIK ARCN1 SLC39A8 PTGES MDK PTGS2 NTN4 GAS7 WNT7A SOAT2 NIN CLN8 PRDM1 FRMD6 CCNG1 SUSD2 RFC1 MYOF SHTN1 TUBB3 DAGLA USO1 SMG6 FZD2 LDLR NIPAL1 P2RY14 STRN COX19 ANO1 KLRG2 AJAP1 MYORG RPUSD1 IVD NLRP12 VDAC2 LIMCH1 VWA3A TMOD3 AAK1 CLTC SERPINF2 CST6 MGST2 ARHGEF12 MTDH C9 SLC6A17 POU2F2 BCL9L TMCC3 FBXO41 LASP1 NMD3 TACSTD2 EFS P3H4 GRIK5 SP4 EZR GLDN CIB2 EFCAB13 GNPDA1 XPO1 FLNC SPTBN1 SLC35D1 GPR87 PATJ MAPT GRHL2 MRPL34 ARL4C GPR161 MED31 SMPD3 SQOR GRHL1 OAS2 MYL4 HAPLN3 LGALS4 TASP1 TBC1D4 PDGFA SCARB2 SLC52A3 SOCS6 SLC6A20 CEP170B ITPK1 TTBK2 SHLD2 CACNG7 DUSP15 NDUFB1 NOPCHAP1 LRRC43 RECQL5 GRIN3A CASTOR2 TPT1 SP8 TSPAN33 DAPL1 ZBTB43 PHF21A LTBP2 EFCAB5 TTC24 DDIT4 HSDL2 PLCH1 VSIG8 PDP2 BCAN USP54 CPNE8 SEPTIN7 CYB5R3 FAM50B LRRC56 STK10 ALPK2 LDB2 ZMAT5 TLE3 AKR1B1 PDSS1 ELAPOR1 APOE METAP1D KREMEN1 GPR137B IHO1 PPP2R5E NDFIP2 PRDM5 EPOP CAPG SGK3 TNNT2 B3GNT5 CASS4 ATP5PF CCDC73 PCP4L1 SNRPD2 ROR1 PALD1 PRTG OVOL2 HSPA12A RAPGEF1 CWF19L2 NUF2 DLG1 ATF5 FRZB NT5C2 PPP1R15B TFAP2C AFAP1L2 GNG12 ZNF483 GYG1 PLAC9 TLL1 TTLL13 RAB1A ARID3A TLK1 TNIP2 CLIP1 KLHL26 KIF20B SLC2A7 DLX3 SDCCAG8 AUTS2 CNTFR SACK1C LRRK1 CDC42BPB PRKAR2A DNASE1 COTL1 GRAP2 SNX13 EEFSEC CRPPA ENTPD4 SOHLH2 REPS2 CACNA1F SPR SLC35A2 PPP1R16B RASSF4 RAB7A RPL35 MAGEF1 CFAP44 ATOSB PEX3 KCNQ1 MKNK1 MYO6 SUCO SLC37A1 CCSER1 SULF2 OSBPL5 SUPT4H1 GMDS LRRN1 WASHC5 MOSPD1 ESRRB FRRS1 RAPGEF3 TRPC1 TIMMDC1 ATP5PB LPCAT4 RGS8 ATP6V1B2 SPRY4 KDM4C BCL7B TTC7B LGR4 PTBP3 AMDHD2 APOBEC4 KLF6 ABTB2 DHRS1 GJB1 NDUFS6 NOS1AP ABCC2 DYNLT5 SFT2D1 GRN CNDP1 MCRIP2 SAXO5 ACSS3 LTB4R2 HSPB3 HYCC2 SRC TEAD4 FGD1 NHSL1 HAPLN1 HSD11B2 SVIP ATP6V0A1 UAP1L1 CSTF3 HSD17B12 PALLD ADD2 KSR1 HSBP1 RPS13 CBL ELF3 CLN3 FBXW8 ARF6 WNT9A CDS1 ZDHHC18 TMEM95 REELD1 VGLL3 TTLL11 LEMD1 WDR72 CHD1L GBX1 RASSF5 GSN ADGRL1 RAD23B SCPEP1 NOP10 LIFR RABEP1 IL25 ARL5A L3MBTL3 CDC42EP1 RHOU ONECUT2 GLMP SH3BGRL3 DOCK4 RARG NGEF HDGFL3 IMPG1 ITGB5 PYCR2 SHB DNAJB1 IL6R TMEM237 PRPSAP1 FLRT3 SSR1 GYG2 SLC25A30 SFXN1 RHPN1 TGFA AICDA HEBP1 PRKCI MPZL3 CERS3 DGKB SLCO2A1 GALNT2 PARVA MEI1 GMPR SNX8 GATA2 APRT POC1B TFF1 SP6 SAMD8 NDRG3 BTBD9 PPL RTN4RL2 ELOVL1 DRD4 PYGB TMEM150B ROBO2 PLVAP AP2S1 LRATD2 PDGFRA ADAMTS9 PABIR2 P2RX4 KCNN1 ZYG11A ANKRD33B JPH4 RASSF7 ADAMTS14 MBLAC2 ADGRA2 FRMPD3 RASSF6 HEXA RHOA CDC42 SPARC ARHGAP45 MTR SNTB1 ERGIC1 CAMK2N1 INPP5A FAF2 LAMP2 PLCD3 FAM187A EHD1 CAMK2G PRSS35 COL5A3 PEX5 PITPNM1 JPT1 SNX3 MIOX TUBB2B CELSR1 LRP2 RTTN FKBP1B HEATR9 PLOD2 PHTF2 CYC1 PAQR8 PARP8 RPL18 LRRC71 ZNF423 ZNF205 TOB2 TNS4 GNS MOGAT1 RAB11FIP3 DEGS1 FADS3 WDR35 ISCU PAPPA CTIF ARID5B CERKL CFL1 TCN2 FBLN1 NUDT21 NDUFB11 SLC7A1 SLC66A3 CD70 TTPAL KRT7 INPP5K HMGN4 PHKG1 CPLX2 RETREG1 GNAI2 BMPR1A SLC10A1 UPP1 MTMR8 TINAGL1 ATP5MC1 PLCD4 PRELP PRELID3A CPEB4 USP10 SPNS2 EML1 SLC20A1 BNIP3L ALOX15B IGF1 KDM5B SLC36A2 HOXB7 NDUFB10 ATP13A2 NELFB PIGC GLIS2 UBA3 SDC3 HS1BP3 SNX24 HNF4G IQGAP2 ARHGAP18 SYNPO2L TBC1D13 PECAM1 GGA1 SRP9 PRKCH SLC26A3 FDPS SLIT2 ZNF593OS PPP1CC TTI1 PSMB9 QSER1 SCARB1 BTK EXTL3 VPS54 URB1 NETO2 FGF21 CNKSR3 PRR13 TFAP2A MRPL12 CPN1 KLK5 DPPA5 ST3GAL2 IQSEC2 PARK7 LMO1 STEAP2 RASSF2 FAM81A FUT2 KLC4 CLSTN2 ATRN XPNPEP2 STXBP6 ZFHX2 STAR FGF4 FGD4 C10orf90 CYB5A PTH1R CNNM2 DVL1 PRKDC ASAP2 TMCC2 UBE2E1 ZNF326 MCTP1 ZC3HAV1 EPHB3 EMP1 RUSC1 SPSB1 GALNT9 UNC13D KLC1 MMP2 PREP NPR1 LURAP1 FAM53C COX8A TSKU TPPP2 AQP5 DGKD PPP1R21 IFNG CCDC83 TMEM218 SCG3 MIEF2 CRYBG2 BCAR1 RALGPS2 RUNDC3B FCHO2 PDE4B IL17D TMEM238 IKBKG GRAMD1C USP4 ZDHHC1 PITX1 STK39 NDUFB8 TMEM254 CCNT2 PGC HEXB PPARGC1A CHI3L2 GLI2 ACTR2 ABCD1 SUDS3 SERHL2 PDPK1 ECE1 CDH22 TDRD6 GPR4 KLK14 PPIP5K1 ZBTB5 CTNS SLC3A1 TSPAN1 MLLT10 PPP1R9A HNRNPL PRTFDC1 MMD FUT1 SLC9A3 PRSS8 RIIAD1 LRP4 MYH9 GLIPR2 MTAP GIPC2 KCNK5 WNT9B MAP7 SYNGR1 COA3 ANLN ATG9B CLCN7 MYO9B KCNT2 ZMIZ1 MAPRE2 UBE2E2 SPOCK2 ITPR2 ARPC1B RAB13 SLC2A1 GNAL OSGIN1 ABCA1 XPO4 GABBR1 SLC38A3 OGDH TMC5 WNK3 TBC1D1 DND1 RAB3IL1 CTSD TNFRSF19 NELL2 PPM1L KIFAP3 EBI3 ITPKA HUS1 COLEC12 LIN37 DNAJC17 RAB11FIP5 NCOA3 STON1 PTTG1IP RASGRF1 CRLF3 RALGPS1 LAPTM4A ADAMTS10 ANXA6 BMPER AMN MAP3K5 ARHGAP29 DYRK3 PTK7 ADAT2 ESPNL CRACDL SERPINH1 SLK UQCC3 MTMR7 TMEM45A TRAF4 ZYX LYN ADA2 CD81 PTPRK ATP6V1C1 LMNA PEDS1 STAC TMEM63B SOX17 UQCRC1 FAM151A FBXO47 ARHGAP27 CBR3 KDM6A BMP7 CCDC57 SPOP B4GALT5 SLC46A3 LGMN RNASEH2C ST3GAL4 OSCP1 GPT2 IHH PHLDA3 LIN28B DPYSL5 ECI2 FIGNL2 NOG THAP7 COX17 SLC35E3 GPR171 MTTP HCN3 B4GALT6 CDC42EP2 ERBIN IVL DMAC2L SORBS1 DSP UQCRB XRCC3 C1QBP PNP ANXA5 SASH1 PCOLCE2 NBR1 ASGR2 NCK2 SFN EFR3B ZNF667 NUP210 ARFGEF3 ZZEF1 STXBP5L SLC6A8 AGPAT3 NSD2 SLC25A22 BTBD2 GJC1 SURF4 NOS1 METTL8 BICDL1 FUOM GPR179 IFFO2 BEX4 CDKL1 MFAP5 SLC24A4 LUC7L3 RAB29 ENO1 SCNN1A SLC27A4 BRINP2 SH3RF2 TXNDC16 KLK9 SSH2 AP2B1 RASGRF2 CLDN1 BSPRY RPS6KA5 TDRD1 PPFIBP1 AARSD1 RPL22 WDTC1 LHFPL2 CA8 OTOA SUFU DUSP11 NDUFA6 FGF14 DLX4 ZFYVE21 FTCD FSCN1 SLC2A12 ITSN2 LPAR3 ACSF2 AGXT2 SLC35C1 ADK ELMO2 SERPING1 SLC23A2 SLC36A1 OAZ1 SLC12A4 PRLR COL26A1 PYCR3 MFSD11 PAQR7 SH3YL1 DBX2 QSOX1 ENAH SEC31A MCAM DNAH3 CDC42SE2 PNKD GRK7 AHCYL1 RPL15 CNDP2 TSPAN7 PBX4 VPS37B SETD5 SLC39A10 SLC1A6 CTHRC1 RPIA FOXRED1 PHACTR2 LAMB3 MSN MTHFD1L FUBP1 PRDM2 SKAP1 SLC7A8 SPECC1 LMAN2 TMEM65 RHBDD1 FMOD ASNS MINDY1 RCSD1 MACROH2A1 DLX5 ATP8A1 TRIM21 FAT2 ACLY COL28A1 SECISBP2L PSD3 HEG1 SIRAL2 ZC2HC1A DKKL1 L2HGDH ETS1 ARHGAP26 EGFLAM GATA4 C20orf96 MISP DOP1B ZNF773 PHB1 PKP3 ARHGEF18 ABHD18 ME1 TMSB4X SLC44A1 FAM199X NDUFB9 PDZRN3 RPS11 FASN COL4A2 SLC25A48 DISP1 CPAMD8 ANXA11 INTS2 ARMC9 DRD2 ABHD10 ATP6V1G1 PPT2 TRUB2 KIF1A CAMSAP1 NDST4 C1orf115 PDE5A RDH10 MARK1 ADAM10 CELSR2 EPAS1 CACNG8 RESF1 EGR1 STAM2 FNIP2 GATA6 BBX ASAP1 SLC15A2 CELF4 PKN2 KIAA1549 FGFR3 FN1 ELMOD1 PRKG2 ORMDL2 SLC25A45 UBASH3B SNX9 STON2 MAGI2 ACACA ZFPM1 NR6A1 ZDHHC20 KCTD1 ZDHHC3 MYSM1 SLC38A7 ZNF182 GNA13 SPTSSA ANKRD27 MEAK7 SNTA1 PPP2R3A P2RY2 KCNB1 RPS6KA1 NEK7 CXCL12 KAT6B NUP107 CCNY AS3MT PABPC1 PCDHAC2 UBE3B SMAD4 CRLF1 GAB2 DENND4C PCSK1N ATP6V1G3 SLC30A2 ST3GAL6 HSD17B6 PLBD1 TEX11 OPRD1 BNC2 DDIAS SLC36A3 SHE ZNF532 GADD45B PRR16 TDRD10 APOA1 BTBD16 MSI1 CAMKK2 AMPD3 ADCY3 ENPP5 SLC4A5 RRAD RPLP0 OXT ISOC1 DSCAM OTUD3 RNF34 SPINK8 PIWIL3 ECH1 SYTL3 BICRA EXT1 IGSF3 WNT6 CRABP2 SPATA6 IGDCC3 USP44 AGK SFXN5 ID2 MAPK8IP1 FAU SLAIN1 PRSS16 ABHD12 FOLR1 ENO2 SHISAL1 HADH ZYG11B ELOVL5 TUBD1 SLC9A8 PLAC1 TRIM36 PPP1R14A NODAL NR2F2 S100A14 METRNL SLC25A13 TBC1D10A DKK1 GRIPAP1 PANK1 SMCR8 C5AR2 RAP1B GRINA FKBP10 SLC2A5 ORC3 ST14 EIF4A2 OR10V1 EPS8L1 DPF3 RYR3 WAPL A4GALT DNAAF9 PTPRS CERS4 BEND4 RAP2A RPL35A ITGB3 MTSS1 TJP3 SLC38A12 PRELID1 CHGA PHACTR1 TMCC1 HNRNPM ZPR1 TMEM109 ZSWIM4 CYP17A1 FGFR2 OTOP2 PKIB RCN1 COL18A1 PIWIL2 IFT88 MTX2 ZNF184 MME
